Paper: PMC11137885
Gene lists read by software from the paper's tables and supplementary files (Rummagene). Names were converted to human gene symbols, whatever the organism studied; row order is not kept.

Column: 12903_2024_4408_MOESM1_ESM.docx-2-Unnamed_0
Genes (6): FOS MCUR1 NFIX PANX1 RAP2A WNK1
